Paper: PMC7919454
Gene lists read by software from the paper's tables and supplementary files (Rummagene). Names were converted to human gene symbols, whatever the organism studied; row order is not kept.

Column: supp_gr.265157.120_SupplementalTableS8.xlsx-TableS8_PIWI_piRNA_pathway-Unnamed_2
Caption: Supplemental Material
Genes (22): ASZ1, MAEL, TDRD6, TDRD12, FKBP6, TDRKH, DDX4, DDX39B, MOV10L1, GTSF1, HENMT1, RNF17, PIWIL4, TDRD9, PIWIL1, PRMT5, PLD6, SETDB1, TDRD5, PIWIL2, TDRD1, WDR77
